Paper: PMC6257852
Source: Rummagene, which extracts columns of genes from supplementary tables. Genes are given as human symbols even where the study used another organism, and not in the table's order.

Column: ijmm-43-01-0325.nxml--Gene_name
Caption: Inc., using 5 ng cDNA/reaction and 500 nM concentration/primer. Primer sequences are detailed in **Table I**  Primer sequences for reverse transcription-quantitative polymerase chain reactionACTA2CNN1TAGLNCCN2ED-A FnCol1A1Col1A2Col3A1MMP1LOXMYOCDTGFB1TGFB2TGFBR1TGFBR2TGFBR3GAPDH
Genes (13): CNN1, TGFBR2, TGFB1, ACTA2, GAPDH, LOX, TAGLN, TGFBR1, MYOCD, MMP1, TGFBR3, TGFB2, CCN2
